Paper: PMC11185714
Source: Rummagene, which extracts columns of genes from supplementary tables. Genes are given as human symbols even where the study used another organism, and not in the table's order.

Column: nihpp-2024.06.05.597552v1.nxml--Unnamed_0
Genes (8): CSNK1A1, CSNK1D, CSNK1E, PPP1CA, PPP1CB, PPP2CA, PRKCA, PRKCD
